Paper: PMC10694981 (part 2 of 2)
Source: Rummagene, which extracts columns of genes from supplementary tables. Genes are given as human symbols even where the study used another organism, and not in the table's order.

Column: 41927_2023_369_MOESM4_ESM.xlsx-Sheet1-TF
Caption: (Fig. 8A). As a result, there were 316 intersecting transcription factors enriched (Supplementary Data **S4**)  Supplementary Data S4: TF Enrichment Analysis Results for Hub Genes
Genes (1609): ZNF34, ERG, ZNF154, ZNF672, ZNF133, SPIB, MSANTD3, KLF1, CDX4, ESRRA, ZNF439, TBPL2, ZNF141, ZFP82, FOXO3, ZNF419, ZNF575, NPAS4, MKX, FOXD4, CEBPB, BCL6, BNC2, GATAD2A, HOMEZ, ZNF888, NANOG, FAM170A, NFIB, NR1I2, ZNF583, LBX1, ZNF568, SETDB1, SRY, GATA2, ARGFX, ZIC2, ASCL4, ZNF311, ZUP1, CTCF, BAZ2B, NPAS3, ZNF333, EN2, HIVEP3, RARB, DNTTIP1, ZNF711, ZNF326, ZBTB32, TFDP3, ZNF416, FOXA3, PHF1, GCM2, ELF3, SLC2A4RG, E2F5, SHOX2, ZNF852, NFAT5, SP1, ZNF273, ZNF292, NR1H2, ZNF708, ZNF799, TBX22, STAT3, MSX2, ZNF808, ZNF513, ZNF800, ZNF497, AHCTF1, ZFP90, SOX18, POU3F1, ZNF296, SIX2, ZNF418, ELK1, ZNF816, ZNF532, TCF20, NR2E3, CSRNP1, ZNF280C, MAFA, HOXB9, ATOH7, GTF2IRD2B, HOXC6, ZNF555, CPXCR1, FOXK1, ZNF571, POU2F3, ZNF79, ZNF841, ZNF236, ZNF705A, ZNF91, ZNF8, THAP2, DMRTC2, NFATC1, ZNF676, ZSCAN32, ZNF354A, ZNF560, PEG3, SAFB, SP5, DLX3, ZNF30, MYOG, HOXA6, ZNF101, ZNF599, ZNF257, ZNF528, NR2F6, ELK3, TFDP2, HSF4, ETV5, POU3F4, THRA, RBSN, PIN1, TIGD1, CREB3L2, E2F3, TRERF1, ERF, VENTX, ZNF274, TLX2, ZFP57, ZNF572, ZNF184, DACH1, FIGLA, THYN1, MBNL2, HLX, MEIS3, ZNF785, EGR3, ZNF793, ZNF536, HOXB7, ZNF770, ZNF467, ZNF92, AHR, ZNF407, ZSCAN31, CTCFL, TGIF1, FOXN4, ASH1L, ZNF616, ZNF827, ZNF764, ZNF526, POU1F1, ZNF879, JUN, PRDM5, ZSCAN4, HOXC10, GLIS2, ZBTB45, IRX2, ZNF446, LMX1B, ASCL1, AHDC1, ZNF341, NOTO, ZNF324, OVOL1, CBX2, ATF4, ELF1, ATF6B, PKNOX1, ZNF546, ZNF551, ZNF570, GCM1, ZBED2, HINFP, ZXDA, SKOR2, GLYR1, ZNF334, SP3, TIGD6, RFX2, RBAK, ZBTB7A, ZNF667, TIGD2, THAP3, ZSCAN30, ZNF449, ZSCAN20, HOXD3, ARID3C, KLF7, ZNF624, ZFX, PHF20, ZNF454, PKNOX2, SP2, NRF1, MBD4, ASCL2, ZNF534, UNCX, RXRA, ZNF350, MEIS1, ZNF544, HOXA2, NFE2L2, ZNF451, MYBL2, EBF4, HES3, DMRTA2, KDM2A, FOXN3, ZNF148, ATOH8, SOX1, MTERF3, PRDM15, ZNF432, ZNF621, GATA5, ZIM2, GBX2, BHLHA9, HOXC12, DNMT1, CREB3L4, BHLHA15, ZSCAN1, SP140, ZNF790, IRF5, MYRFL, GLIS3, SEBOX, FOXI1, FOXL1, TBX3, EBF2, DMRT1, POGK, FOXP4, MEF2A, NR2C2, TSHZ1, TBX10, TEAD4, ZNF490, ZSCAN16, ZNF180, BPTF, DRGX, NFYB, ZBTB17, ZBTB35, SALL3, ZNF140, OLIG1, ZNF562, DDIT3, ZNF765, ZFY, ZNF318, ADNP, ARNT, ZNF385D, RFX7, FOXK2, OLIG2, ESR2, ZNF830, ZEB1, ZNF383, SPDEF, MIXL1, ZBTB38, EBF1, E2F1, CENPB, KLF10, ZNF784, HOXA3, VSX1, PAX9, ZNF208, NHLH1, ZFP42, ZNF440, EGR2, ZIM3, WT1, HNF4A, MTF2, ZNF607, RAX2, AR, ZNF501, ZNF69, FOSL1, ZNF566, NFIX, PRR12, REXO4, ZNF207, DUX4, ZKSCAN7, HNF1A, ETV4, ZFHX2, PITX1, HMX1, ZNF596, ZNF487, SOHLH2, ZNF382, SNAPC4, ZNF132, POU6F1, RBPJ, TFCP2, PLAGL1, ZNF227, LEUTX, NRL, ZNF485, ZNF658, ZNF747, ZNF331, FERD3L, CDX2, KLF4, TGIF2LX, ETV3L, ZBTB4, NR2C1, TBX4, ZNF787, ZNF577, ZNF516, ZFP64, HMGA2, HESX1, SOX4, FEZF2, ZNF280A, SETBP1, GTF2IRD2, ZNF214, ZNF853, ZNF506, ZNF627, TFAP2A, STAT2, GMEB1, ELF5, KLF13, ZNF641, ZNF12, PRRX1, ZNF653, ZNF850, ZNF445, ZNF496, LHX2, ISL2, SOX8, ZNF705D, TCF15, POU5F1, KDM5B, CBLL2, POU3F2, PRRX2, ZSCAN23, ZNF512, THAP4, GPBP1L1, NR1D2, ZNF548, NFE2, ZNF322, NR6A1, MYRF, ZNF254, NFXL1, HOXA5, HOXC11, ZFPM1, SCX, RFX1, ZNF260, HMBOX1, SIM2, ZNF875, ZNF775, TSHZ3, ZNF665, KAT7, SOX5, HMG20B, ZNF789, CSRNP3, FLI1, SP9, TP53, ZNF728, ZBTB25, DMRT3, ZEB2, PRDM14, ZNF554, ZNF563, MBD2, MSX1, ZNF736, ZNF157, THAP9, ZNF85, SP140L, FOXI2, L3MBTL3, ZIK1, ZIC4, RORA, SRF, ZNF202, ZNF540, ZNF681, PATZ1, HNF4G, ZNF813, HNF1B, ALX1, TFAP4, SREBF1, ESRRG, ZBTB1, ARID5B, NR1H4, IRX1, EBF3, PBX3, RFX4, HSFY2, ZNF235, ZNF511, PRDM10, GZF1, PRDM9, HEY2, ZNF608, ZNF662, AKAP8L, TMF1, ZNF587B, ETV3, FOXH1, DLX2, ZNF45, ZBTB9, ZNF267, ZNF502, ZNF692, SIX4, FOXM1, PLAG1, ZFPM2, ZNF567, ZNF707, LEF1, ATF2, TRAFD1, ZNF682, ZBTB18, ZKSCAN2, ZNF304, ADNP2, GTF2IRD1, ZNF75A, SATB1, RAX, RELB, ZNF891, TTF1, MAZ, EMX1, NR2F1, SIX6, ZNF121, ZSCAN21, HOXD1, HOXA1, VAX1, PHOX2A, PAX1, PAX3, HAND1, GATA3, ZNF197, VDR, ZNF780A, ARX, ZNF749, IRX6, MYPOP, OTP, E2F4, POU3F3, ZBTB12, SP4, NR4A2, TLX3, FOXR2, PRDM13, SOX17, SNAPC5, ZNF14, ZNF493, FOXG1, ZNF704, MAFK, KLF16, ZNF660, NCOA2, ZFP69B, ZNF814, ZBED3, THRB, SOX10, TCF24, TBX20, ZNF443, MNT, ZNF346, HOXC5, SPI1, ZNF268, ZNF74, PAX2, OLIG3, HOXD12, ZNF574, ZGPAT, TFAP2D, GMEB2, TSHZ2, SREBF2, RFX5, ETS2, ZIC5, ZNF705G, PRMT3, NFKB1, TCF7L1, TGIF2LY, DMRTA1, RARG, PBX1, RORB, ZNF823, DLX4, ZNF182, ZNF177, ZNF20, PA2G4, ZBTB34, NKRF, ZNF550, ZSCAN5C, FOXC2, ZNF7, BAZ2A, HOXD10, TBR1, HOXD4, TCF4, SIX1, ZNF471, ZNF263, NEUROD6, ZNF441, MSANTD1, ZNF697, MXD3, DOT1L, ZNF37A, SIX5, KLF6, IRF4, ZNF367, MTF1, KLF9, LHX1, ZNF398, GLI3, ZNF486, FOXJ1, RHOXF2B, RHOXF2, CENPS, ZNF414, IRX3, HES4, PRDM1, ZNF717, WIZ, ZNF512B, ZNF549, TERF2, REPIN1, ZFP14, ZNF561, ZBTB39, NR0B1, CIC, RELA, GATA4, LHX3, BATF3, ZFP91, ZBTB11, FOXD1, ZNF618, TFE3, MLXIPL, LHX6, TBX21, ZNF805, VSX2, ZNF556, PRDM2, ZNF146, NPAS1, ZNF664, SETDB2, MEF2B, ZNF213, NAIF1, JUND, CREBL2, ASCL5, MSGN1, ZC3H8, ZNF397, TCF7L2, USF2, PITX2, HOXA7, ZNF773, ZNF610, ZBTB33, RUNX1, MLXIP, CHCHD3, ZNF721, LCOR, CREBZF, SKIL, PRDM4, ZNF189, ZBED5, TFDP1, ZNF136, MXD1, FOXP1, MXI1, EN1, TCF3, MBD1, TEAD3, SOX6, ZNF579, ZNF613, ZNF396, THAP10, FOXE3, FOXA2, SGSM2, SIX3, IRF7, RLF, ZNF706, NACC2, FOXI3, FOXE1, ZNF461, ZNF565, PRDM16, MSC, TP73, ZNF425, BCL11B, RBPJL, ZNF362, MZF1, PAX7, GATA1, MYBL1, ZNF614, ZNF724, HMG20A, ZNF605, ZNF479, ZNF791, ZNF691, OTX1, ZNF543, KLF12, SCAND3, ZNF215, ZNF98, OTX2, ZNF727, ZFP28, PRDM12, ZNF483, IRF8, HOXC4, THAP11, ZKSCAN5, IRF1, ZNF112, ZNF595, ZNF737, ZNF329, PPARA, NR2E1, ZNF843, FOXD4L1, NFKB2, ZKSCAN4, ZSCAN25, ZNF195, FOXD2, ELF2, POU4F3, ZXDB, DLX5, INSM2, ONECUT2, ZNF503, EMX2, SATB2, ZNF679, TBX6, ZNF766, TFAP2B, HSF2, SOX14, HMX3, SPIC, ZBTB46, ZNF319, MYT1, ZNF510, ZNF585A, ZNF735, ZNF569, CC2D1A, ZNF462, ZNF836, TBX2, ZMAT1, TWIST1, KLF17, ZNF582, PPARD, ZNF433, TET3, SRCAP, ZNF732, KLF11, HOXC9, BBX, BMAL1, ZNF491, REL, ZNF586, THAP12, FOXB2, MSANTD4, TFAP2C, JUNB, KMT2A, CDX1, BCL11A, MAFF, IKZF1, FEZF1, ZNF219, GSX2, ZNF275, KLF8, ZNF837, PROX1, ZNF713, OSR1, ZNF251, STAT4, ZNF564, SP7, CRX, MECOM, ZNF668, E2F8, ZNF142, NR1I3, ZNF606, MEOX1, KIN, HOXA13, ZNF160, ZNF683, ZNF83, ZNF524, LIN54, ZNF585B, TIGD5, ZNF285, ZNF778, NFATC4, IRX4, SOHLH1, PROP1, PITX3, ZNF469, HSF5, RORC, FOXD4L6, HMGN3, BHLHE40, PAX6, ZNF507, ZNF205, ZNF84, ZNF705B, FOXP2, GLI2, ONECUT1, ZNF473, AEBP1, STAT5A, MNX1, FOXD4L4, PGR, MEF2D, ZNF300, NFIC, ZBED1, ZGLP1, PDX1, ZKSCAN8, TBX1, SPZ1, ZNF761, BHLHE22, ZNF19, ZNF600, ZSCAN2, ETV6, RBCK1, ZNF646, ZNF729, L3MBTL1, ZNF286A, SP8, NOBOX, CREM, ZNF200, ZBTB16, ZNF337, ZNF431, NR2F2, DLX6, SCML4, DEAF1, HOXB6, NCOA1, ZNF786, MAF, ZNF829, ZNF282, STAT5B, PCGF6, TRPS1, PPARG, ZNF718, ZSCAN5B, ZBTB10, UBP1, HBP1, ZNF780B, ZNF404, DMRT2, BATF2, E4F1, MEIS2, ZBTB3, ZNF655, FOXF1, PBX2, REST, RHOXF1, CXXC4, FOXF2, ZNF777, HEYL, IKZF4, XBP1, EGR1, POU2AF1, USF3, ZNF709, ZNF358, ZFHX3, FOXN2, ZNF688, ZNF287, TEAD2, ZNF100, ZKSCAN1, SMAD5, ZNF384, ARID3A, ZNF107, ZNF620, ALX3, ZNF518B, DACH2, CGGBP1, ZNF232, FOXL2, FIZ1, RREB1, ZXDC, ZNF10, DRAP1, LBX2, ZNF746, INSM1, ZNF460, ZMAT4, ZNF584, ISL1, ZNF35, CXXC5, ZNF174, FOXB1, DMRTB1, IRF2, PHOX2B, TET2, ZNF750, ZNF578, NEUROD2, HIF3A, NR3C2, ZNF517, SALL4, TBX19, IRF9, MYCN, TAL1, ZNF143, ZNF774, TBP, GBX1, ZFP1, ZBTB20, THAP7, TBX18, ZNF44, ZNF474, ZNF26, DMBX1, ZNF611, TGIF2, ZBTB21, ZNF671, ZNF878, ZNF529, ARHGAP35, ZNF552, ZNF71, SP100, SOX2, PURA, ZNF768, ZNF354B, HAND2, ZNF23, THAP1, ZNF221, ZNF155, ZNF428, ZNF558, ZNF625, FOXD3, ZNF256, ZSCAN18, ZFP69, GRHL1, IRX5, MGA, SOX9, ATF5, NFIL3, DPRX, HLF, ZNF80, HMGA1, TCFL5, MLX, TEF, ETV7, CHAMP1, ZNF500, ZNF675, CAMTA2, ZNF316, ZNF217, EGR4, CREB5, ZNF81, HMX2, BCL6B, ZNF444, GRHL2, ZNF598, PTF1A, ZNF615, ZHX2, ZNF77, ZBTB2, BRF2, ZNF783, NANOGP8, MEF2C, FOXJ2, ZNF649, THAP5, TOPORS, ZNF66, KDM2B, STAT6, DBX2, TFEB, GTF3A, KCMF1, ZNF117, NEUROG2, SALL2, ZFAT, HOXB2, SNAI3, ZNF22, JRK, DUXA, ZZZ3, ZFP92, RFX3, RARA, TBXT, HEY1, ASCL3, ZSCAN22, ZNF253, EVX1, CPEB1, LMX1A, SCRT1, YBX2, FOSL2, ZNF792, LHX4, MAFB, ALX4, LTF, ZNF230, GSC2, ZNF700, HOXB8, ZBED6, ZNF740, ZNF17, SKI, ZBED4, ZNF594, ZBTB41, NR1D1, DZIP1, ZNF782, ZNF772, NFATC3, THAP6, POU2F2, FOSB, CARF, THAP8, ZNF518A, ZBTB24, TIGD4, BHLHE41, ZBTB47, CREB3, YY2, NR5A2, ZNF845, ZKSCAN3, ZNF689, HIC2, ZNF347, PREB, ZNF320, DPF1, ZNF530, HES5, TFCP2L1, ETV1, HHEX, NFIA, EOMES, ZSCAN9, HSF1, ETV2, BHLHE23, ZNF281, EPAS1, CENPT, AIRE, ISX, ZBTB43, HOXD13, BARX1, ZNF16, CLOCK, ZNF580, MXD4, KLF15, HOXB13, ZFHX4, NR3C1, ZNF484, MYSM1, NR1H3, FOXP3, ZNF654, ZNF33B, SKOR1, CASZ1, MTERF1, ZNF28, ZNF703, HOXA4, ATMIN, ZNF408, RAG1, OVOL2, SON, NR4A3, ZNF609, BARX2, SMAD1, ZNF181, ZNF480, ZNF639, ZNF644, CEBPA, OVOL3, IRF3, CSRNP2, ZNF514, ZNF696, PURG, NEUROD4, ZBTB6, GTF2I, POU6F2, ARID3B, ZNF33A, RFX8, TBPL1, TET1, CREB3L1, DR1, NEUROD1, RUNX3, ZNF76, DBX1, IKZF3, SOX30, ZBTB37, IKZF5, ZNF438, ZNF226, ZNF224, ZSCAN29, ONECUT3, NR4A1, HSFX2, ZNF420, ZNF277, RFX6, ZNF24, ZNF3, NCOA3, ZNF175, ZNF701, MBD3, ZNF32, ZNF525, ZNF90, ZNF99, GTF2B, L3MBTL4, ZFP37, ZNF41, GFI1B, ZBTB42, ZNF519, GLMP, ZNF436, LHX8, RXRB, ZNF883, ZHX3, GLI4, ZNF687, ZNF678, ZNF804B, TAL2, TSC22D1, BACH2, FOXJ3, ZNF804A, ZNF587, TP63, FOXA1, HIVEP1, ZFP62, ST18, CENPA, ZIC1, GSX1, ZNF250, ZNF726, TEAD1, ZNF317, EHF, ZSCAN5A, HOXD9, ZNF470, ZNF629, ZNF541, FOXO6, GRHL3, ESRRB, ZNF280D, ZNF831, ZFP2, NFYA, TCF23, ZNF335, HES6, ELF4, ZNF521, FOXO4, ESR1, ZNF222, ZSCAN26, MYB, FOXS1, ZNF592, FOXN1, GATA6, KLF3, MITF, ZBTB5, MECP2, ZNF225, ZNF410, ZNF345, ZNF70, CEBPZ, ZNF134, HES1, AKNA, ZNF597, ZNF669, E2F2, BSX, MESP2, SCRT2, NFE2L3, HES2, CEBPG, ZBTB49, PRDM8, ETS1, EEA1, FLYWCH1, ZNF684, TCF12, POU4F1, ZNF442, ZNF324B, CENPX, MEOX2, DBP, ZBTB44, PRDM6, ZBTB22, ZNF18, NHLH2, ZBTB8A, ZNF865, NME2, PLSCR1, ZNF223, PURB, BATF, HES7, ZNF674, POU2F1, CDC5L, TCF21, BACH1, FOXR1, ZNF395, ZNF43, HOXD11, ZBTB14, ZNF25, HIF1A, SOX12, SOX7, TIGD7, SIM1, SNAI1, CAMTA1, HSFY1, TFAP2E, ELK4, NFATC2, CXXC1, ZBED11, ZNF835, HSFX1, ZNF763, ARID5A, ZNF492, MYT1L, VAX2, ZNF415, TBX15, MYC, ZNF426, SMAD4, ZFP3, ZNF527, GATAD2B, SOX3, CEBPD, E2F6, ZNF57, MYF5, TIGD3, ZNF391, KLF5, SOX15, ZNF366, ZNF648, KCNIP3, ZNF699, SOX21, PAX8, ATF7, MYF6, ZNF846, ZNF229, ZNF714, KLF2, LCORL, GABPA, KMT2B, ZNF276, IRF6, ZNF48, FEV, ZNF670, ZNF114, TCF7, JRKL, BMAL2, ZHX1, BARHL2, ZNF302, ZBTB40, ZNF623, FOXO1, ZFP41, ZNF365, SMAD9, PAX5, FBXL19, AKAP8, PLAGL2, HOXB3, USF1, TWIST2, JAZF1, CUX2, ZNF557, ZNF385B, MTERF4, ZNF343, YBX3, KLF14, ZNF248, ANHX, ZNF417, ZFP30, NFX1, TLX1, ZNF626, ZNF716, ZNF212, HOXB5, ARID2, HELT, SAFB2, ZNF354C, SP110, GFI1, VEZF1, DLX1, ZNF429, ZNF559, SMAD3, ZNF776, POU5F2, ZNF266, AHRR, E2F7, BARHL1, ZNF385A, TERB1, YY1, HOXA10, TERF1, FOXC1, NANOGNB, PROX2, ZNF284, ZNF264, ZNF138, ZNF280B, ZNF576, TBX5, GPBP1, ZNF652, ZNF211, NFYC, XPA, ZNF239, SOX11, ZBTB7B, ZBTB7C, ZNF430, HOXB4, PCGF2, ZNF135, SP6, ZNF234, FOXQ1, MYNN, ZNF844, MBD6, ATF1, SOX13, ZNF75D, ZSCAN10, BNC1, ZNF860, ZBTB8B, NEUROG1, ZNF628, DMTF1, ZNF547, MTERF2, ANKZF1, MYOD1, GLIS1, MAFG, ZNF169, JDP2, HDX, ZNF680, ATF6, SMYD3, ZNF581, ZNF821, CCDC17, ZNF573, ZSCAN12, HOXD8, GLI1, PAX4, CEBPE, ESX1, STAT1, PBX4, SALL1, PHF21A, OSR2, LIN28A, SNAI2, MAX, FOXD4L3, MESP1, ZNF423, FOS, NEUROG3, ZNF710, DPF3, ATOH1, HOXA9, LHX5, ZNF385C, HOXB1, ZBTB26, ZNF2, SNAPC2, ZNF394, ZNF771, CREB3L3, POU4F2, ZNF93, TPRX1, HIC1, NPAS2, CUX1, ZNF165, SPEN, ZNF124, ATF3, HOXC13, ZNF283, IKZF2, AEBP2, FOXD4L5, HOXC8, ZNF488, SCMH1, ZNF677, YBX1, EVX2, CREB1, ZIC3, ZNF468, NR5A1, MYCL, NFE2L1, ZNF695, HIVEP2, LYL1, ZNF630, ARNT2, RXRG, HOXA11, ZNF233, ZNF619, TFEC, POU5F1B, RUNX2, ZNF880, ZNF589, ZBTB48, LIN28B, ZNF730, LHX9, GSC, SHOX

Column: 41927_2023_369_MOESM2_ESM.xlsx-Sheet1-MICU3
Caption: identified, including 446 upregulated and 315 downregulated genes, based on significance criteria (Supplementary Data **S2**)  Supplementary Data S2: List of DEGs in SLE
Genes (26): MIMS2, ABCD2, LYRM7, LIG3, ACSL6, MSRB2, ALDH5A1, PMAIP1, PRSS35, GLDC, SLC25A39, SPTLC2, SCO2, HINT3, ALAS2, MTFR2, BCL2L1, LAP3, BIK, IFI27, CMPK2, PNPT1, BCL2A1, FECH, HAGH, GUK1

Column: 41927_2023_369_MOESM1_ESM.xlsx-Sheet1-gene
Caption: Additionally, the 1136 mitochondria-related genes (MRGs) included in Supplementary Data **S1**  Supplementary Data S1: Inventory of MRGs Derived from MitoCarta 3.0
Genes (5): LYRM7, SCO2, MIMS2, IFI27, MSRB2
